Paper: PMC5719883
Source: Rummagene, which extracts columns of genes from supplementary tables. Genes are given as human symbols even where the study used another organism, and not in the table's order.

Column: v1.xml-Table_1-Gene
Genes (14): AQP12B, PNPLA3, TMEM144, RLIG1, SLC15A2, GXYLT1, HSPA13, PLPP4, SSPN, PGAP6, PHETA1, GAS2L3, GPX6, UNC5C

Column: v1.xml-Table_2-Gene
Genes (6): APOA5, PRTFDC1, IMP4, ZBTB17, PNPLA3, IDH1

Column: v1.xml-Table_3-Gene
Genes (7): IDH1, ALG1, GLRB, SEC14L5, FNIP2, APOA5, MGRN1
